Paper: PMC9935809
Gene lists read by software from the paper's tables and supplementary files (Rummagene). Names were converted to human gene symbols, whatever the organism studied; row order is not kept.

Column: OMCL2023-3918393.nxml--Gene
Caption: YTHDC1, YTHDC2, and RBM15 in human aorta specimens. The primer sequences are shown in **Table 2**  qRT-PCR primer sequencesYTHDC1Reverse primerYTHDC2RBM15YTHDF1YTHDF2YTHDF3RRP8ALKBH3ALKBH1
Genes (9): RRP8, YTHDC1, RBM15, YTHDF2, ALKBH3, YTHDF3, YTHDC2, ALKBH1, YTHDF1
